Paper: PMC8700348
Source: Rummagene, which extracts columns of genes from supplementary tables. Genes are given as human symbols even where the study used another organism, and not in the table's order.

Column: cells-10-03455.nxml--Unnamed_0
Caption: published elsewhere [18,19,20]. Here, we review the complex interplay of cohesin and DNA replication. **Table 1**  Key factors in sister chromatid cohesion and DNA replicationEpistasisgroup 1DDX11TIMELESSTIPINEpistasisgroup 2CHTF18CHTF8DSCC1
Genes (6): CHTF18, CHTF8, DDX11, DSCC1, TIMELESS, TIPIN
